Paper: PMC5584762
Source: Rummagene, which extracts columns of genes from supplementary tables. Genes are given as human symbols even where the study used another organism, and not in the table's order.

Column: pone.0184129.s006.docx-0-GORASP2
Caption: a result, 2,576 genes were predicted to be essential genes, which are provided in **S6 Table**  The unlabeled genes that were predicted to be essential genes by the optimal prediction model.(DOCX)  Click here for additional data file
Genes (515): MRGBP, SNX9, NLE1, SKIC2, DHX15, NUSAP1, BLM, DHX34, CDK8, CARS1, EHD1, HSPH1, NUCKS1, SART1, AP3M1, ASCC3, MAPT, NEDD4, SLC25A46, MT-CYB, LTV1, PNISR, SSR3, CMPK1, SNRPE, CPAP, ACTG1, LTN1, ATG7, MRPL16, ESR1, GMPS, DIDO1, RPL39, ESCO1, POLR3K, LSM2, EIF2B3, DDT, NDUFB3, MAPK6, UBE2C, VPS41, RPP21, RANBP2, RRAGA, ATP5F1E, GSPT2, ARHGEF1, AK3, PDS5B, TSNARE1, CTNNB1, ETHE1, WDR46, ANAPC10, KDM1A, CDK5RAP3, CDC25B, EXOC6, CNOT2, ERGIC2, H4C9, SLC35D4, INTS1, BUB3, CTPS1, MGA, MT-ND4, RDX, URB1, RSL24D1, ORC2, IER3IP1, POLR1D, TAF9, USP47, DNAJC13, PEX3, ZNF318, NUDT1, PSMG3, CDC20, ZNF830, YWHAG, CCNC, ACOT13, PFDN6, POLR1B, HNRNPR, ATAD2B, LAMP2, SUMO2, RAB10, MCRS1, ZMYM2, GPKOW, CDK2, FBXO5, COPB2, APEX1, NOL7, PPIL4, STUB1, RAB11A, VPS33B, DNAJC19, SUMO1, CHD1, CHEK2, MAD1L1, HAUS6, OSTC, LEO1, VPS37A, USP38, ATF2, ERCC6L, ANLN, IDH3B, COX8A, PTGES3, RABEPK, PPIL1, CHD3, TIAL1, ZMPSTE24, CNOT4, NAA10, MED7, NFATC2IP, PSMB7, CCNB1, GTF3C3, MRPL27, MRM2, HADHB, WAC, HECTD1, ATP6V1A, PNPLA8, GGA3, LLPH, CTR9, DNAJC5, KRR1, UPF3B, RBBP7, H4C14, SEC24B, KAT5, H2AC19, CLK1, RPS27L, SNRNP25, RAE1, IPO13, SMARCA5, CNTLN, ETAA1, PACS1, KIF11, COPE, ESRRA, NAP1L4, PLRG1, RBBP5, KNCN, DEK, MRPL23, FAU, TRMT6, IPO7, TRA2B, CCDC59, POMP, BOLA1, STRBP, C1D, ATP5PF, BTAF1, CTSD, TFB1M, RMND1, EIF4G2, PRRC2A, METTL2A, ECT2, STX16, SOD2, NOL11, ATXN7, VPS26A, RPL8, PRC1, BBS10, HADH, AIMP1, UBA52, PNO1, CALM3, DOCK4, PRPF40B, VPS39, PPP1CB, RFC5, RFC3, MRPL39, NMNAT3, TUBA3C, SUGP2, TCP1, NCAPG, HSP90AB1, NUTF2, VCL, HNRNPUL1, PREPL, TMA16, HNRNPF, RBM5, MRPS33, CIAO2A, GAPVD1, HSPA1B, NUP155, BMS1, PIF1, EZR, GTF2H4, PSMA8, ARL5A, UPF1, ANKRD52, CNPY2, SYAP1, HSPA1A, POLI, SCFD1, NKRF, PSMA7, SAP18, CSTF1, GEMIN5, VPS45, MRPL3, TAF4, IDE, SLC2A1, GMNN, MED1, THOC7, BANF1, VPS51, DPH2, MCTS1, CCT6B, NDUFAF1, MDH2, OTUD6B, SF1, VPS16, RING1, MRPL10, CS, SS18L2, HADHA, WDR43, MT-ND1, CDK9, CSNK2B, RGPD8, H2AC18, CWC22, H2AC11, MIMS1, DNAJC5G, KIF2C, SACS, H1-10, MTFMT, KGD4, CLPX, MCUR1, EEF1AKMT2, SNRPD3, ACAT1, MRPL53, NBN, PATL1, EBNA1BP2, HNRNPA1, FBL, PSMD6, OASL, NSUN4, NUP43, RAB18, ZC3H15, CNOT8, BCLAF1, PPIL3, DDX10, KIFC1, CCDC91, RBIS, YBX1, SP2, ARPC3, SIRT5, HDAC8, MND1, EDC4, MRPL22, MIF, USP8, TRNT1, KANSL1, XPO5, WDR89, CHD2, PPARGC1A, SEC23IP, EEF1E1, SPAG9, DDX54, KIFBP, ZC3H8, TRMT61B, LMNB1, DDX52, PRDX1, NAP1L1, MBD2, ELAVL1, ERAL1, MRPL28, DUSP2, RPAP1, FIBP, CUL4B, OSBPL8, MTMR6, ANP32E, BRMS1, ZC3H11A, TAF11, VTA1, DMAP1, CNOT7, CCT2, MT-ND4L, CDK7, NOAZFP, GTF3C2, SNX17, MICU2, PIAS2, HSPB1, MRPL57, PARP2, ACP1, PPP6C, ABCE1, MT-CO1, RNMT, HDAC3, STXBP2, OIP5, POLR1C, AP2S1, HSPA5, PBDC1, ATRX, TIMM44, SKP2, DONSON, AP1B1, FXR1, H2BC21, NUP35, SH3GL2, LUC7L3, CDKN1A, USP16, ARFIP1, AASDHPPT, NDUFC1, PPM1B, SELENOH, SLC30A5, MT-CO2, PRELID3B, ACAT2, ADRM1, NOP58, BTRC, DNAJB9, SNX1, STX3, CDS2, DSP, PPIB, NDUFA1, SMARCB1, DCPH1, RPL21, PAXBP1, LARP1B, EXOSC5, KPNA2, STXBP1, TIMCC, XPO4, POLR3A, YIF1A, SEC24A, TRMT112, UBE3A, PRIM1, ABT1, ATM, MYO5B, H2AC20, ATP5MC1, RELA, NMD3, STIP1, MVP, MRS2, RAB1B, H4C15, PARP4, DIS3L, FKBP1B, MRPS21, NOC2L, SNRPC, RANBP6, GTF3A, DNAJC17, VPS52, DTWD1, TPD52L2, CDC42, TIAM1, PHAX, MTIF3, PLK4, HCFC1, HMGB1, MT-ND5, PCMT1, DRAP1, RIOK2, MTHFD1L, IPO8, SAE1, NDUFB2, HSPD1, PUM3, PPID, LUC7L, SLC25A6, MRPS22, PRRC1, SYNE2, CUL3, PPIF, NDUFA7, ARPP19, UQCRH, SMARCA2, ATP5PO, PEBP1, EWSR1, PLEK, PLK3, MYO5A, MT-ATP6, FBXW7, ARL1, RAB33B, HERC2, BZW1, HBS1L, HSPA13, SUPT3H, DDX21, ARL8B, PCNA, TPM1, GABPA, SUMO4, EIF1B, CAP1, RCL1, RSRC1, CCNB1IP1, MIS18A, SAC3D1, NIF3L1, GART, RAD50, SOD1, NUP85, BPTF, NAA50, MRPL18, PSIP1, STAG1, AGO2, MRPL11, MCM3, ZCCHC9

Column: pone.0184129.s006.docx-0-C2orf49
Genes (512): MRPL58, SEC63, MTG1, FOXO1, ABRAXAS2, STAU1, SRPK1, MRPL33, RRAS2, HSPBP1, GTF2F2, NDUFAF5, DCP2, NR3C1, KIF23, ANXA11, RNASEH1, C11orf58, XPO7, RPL28, CD164, BNIP2, SPAST, ESF1, TOPBP1, TIPIN, FKBP1A, PRDX4, PCM1, CENPF, POLA1, NDUFV1, MRPL20, NUP210, MAPRE2, PIN1, NUP188, BRMS1L, CHCHD4, MAX, ACTB, GPN1, PRICKLE4, RANBP1, NPLOC4, EDRF1, ZNHIT3, AHSA1, H4C8, DPY30, COX19, RNF7, TMEM14C, THUMPD3, NOLC1, MRPS18B, DHX16, TTC27, H4C4, SPAG5, RPRD1A, H4C12, RAB11B, KTI12, ATP5PD, HGS, AATF, RPS2, VIRMA, ZNF622, CCNB2, TSN, COX7C, MOB4, NOC4L, P4HB, HAT1, NOP53, MTHFD1, ESD, MRPS18A, ZW10, RPL3L, TTC4, CDKN2A, ZNF22, NARS1, MEMO1, TVP23B, SEC13, SMU1, NUP214, NME1, SUCLA2, XIAP, DUSP11, VAMP2, ANAPC5, NUCLEOLIN, MTRF1, SEC11C, REEP5, SAR1A, GFPT1, PPA1, FMC1-LUC7L2, CHMP5, COX11, H4C13, TAF10, RLIG1, GFM1, DNMT1, PPP1CA, CCNG1, GLE1, MRPL47, NME2, YME1L1, DCTN3, SLU7, NAA15, PPP2R2B, KDELR1, RGPD4, H4C11, ATXN1, PRPSAP2, SNRPB2, INS-IGF2, MRPL49, CCDC47, DNAH8, LARS1, SHMT2, TAF15, CEP290, PIK3R4, GATAD2A, CAPN1, EEF1D, ASNSD1, HSPA2, TTC1, HAUS2, PRPF6, MYH10, RAP1B, MPHOSPH10, CD2BP2, RPS4Y1, ATAD3A, H4C5, PARVA, NIP7, INTS7, ATP5MC3, EMC4, PPP2R1B, POLR2L, NSMCE4A, GOSR2, MDM2, SLC35B1, PELP1, GEMIN7, TRIP12, NCKAP1, PCBP1, DPM1, SMARCD1, VDAC1, TAF6, CLASP1, PDIA4, TRUB1, VPS72, ATG12, ATP5F1C, GCN1, RPL41, MTRES1, PUSL1, MBTPS2, SLTM, PNRC2, PRR14, MYBBP1A, POP4, SMN1, SYT1, MAPRE3, MRPL32, EP400, G3BP2, NUFIP2, MRPS24, TPT1, INO80C, MARS2, NSF, RPS4Y2, VDAC2, ENDOG, EIF4A2, UTP18, H4C2, BYSL, PFAS, BIRC6, DNAJC10, AP3S1, RABAC1, BAZ2A, SUGP1, THAP2, NME1-NME2, TOMM40, CUTA, VRK1, GPN3, NDUFB6, EZH2, WDR75, PSMB6, SNRPB, PGK1, INTS8, ATR, PRKAA1, FUBP3, MRPS10, RPLP1, NIPBL, COA7, TRAPPC11, YIPF5, USO1, ANAPC4, PTTG1, NOL6, RASA1, H4C6, PSMC5, SMARCA1, NOB1, SMC4, HMGN1, UBA5, TUBB, AP2B1, LARP7, TMEM258, TRIM24, MKKS, HIBCH, SSBP1, GOLGA2, DLAT, EIF2S3, PSMD3, SRP54, CENPQ, DDX19B, H1-1, ERP29, NOP10, H3-5, NUP153, H4C1, DBR1, GGNBP2, MRPL12, GHITM, ARPC4, ZNF638, TPRKB, THOC2, SRRM1, RACGAP1, NUDCD2, MAGOH, HELLS, YWHAH, M6PR, GBF1, AP2A2, STAG2, HINT1, TOPORS, ILK, TMED7, TAF9B, PPP4C, ARNT, PRKN, BCCIP, FOXO3, CLINT1, COX7B, CCNK, AAMP, SKIC3, PPRC1, SMG9, PRKAR1A, CDK5, NCOA1, PPM1G, CDC50A, UBL5, HNRNPA3, ATAD1, ACTL6A, CBX1, UQCRQ, LSM3, BDP1, DCTPP1, NIFK, NDUFB5, PA2G4, H2BC13, SENP6, DNHD1, ZFR, NUP107, UFD1, MDH1, PAK1IP1, SMARCD2, SNW1, LRMDA, MDC1, FDXACB1, GSTA4, CEP55, TXNL1, GTF2A2, EXOSC8, SPTAN1, PDHA1, URM1, DNAJB11, XRN1, CENPA, DHX32, NTHL1, CENPU, ACTR3, PSMG1, UBE2I, TBP, DDX27, PUS1, TDP2, RBM4, NSFL1C, SINHCAF, PES1, GDI1, MTPAP, SNRPA1, SEC62, MLLT3, GRWD1, MED4, TERF2, NEK2, UBE2G1, ADNP, RGPD3, NCAPH, DDX39B, SNAP23, SRP19, H3-3B, YEATS2, SLIRP, H4C3, CDC45, FEN1, NAA25, BUB1, NFU1, SET, COG8, MTX2, TP53BP1, NUFIP1, PMS1, NCOA3, MRPL19, RPSA2, CASP3, SLC7A6OS, ORMDL1, CDKN2AIP, RAD18, TIA1, CCNH, COX7A2, EXOSC2, PJA2, RNF138, TCERG1, MRPL37, MRPS34, MRPL14, AURKAIP1, HIGD1A, VPS4A, FAM216A, CPSF7, MRPL45, HDAC11, RRP8, YTHDC2, ZNRD2, PSMB1, MAPK3, NDUFB10, PPP1R12A, TUBG1, MCM7, HSPA4, DRG1, PDCD2, ATAD3B, TRUB2, NDC1, TBL1XR1, NECAP1, PPP1CC, PTPA, DNAJA1, EAPP, ALG5, TRAPPC8, CCNA1, TMEM14B, MRPL40, NOC3L, RPS23, GOLPH3, CSNK2A1, CUL1, RB1, TTK, EPN2, GSTA1, CYB5B, UBE2S, SCP2, ATP5F1B, MRPL4, LMAN1, RBM7, PPP2R3C, REXO2, ECHS1, RPL23, TACO1, NOP56, NFX1, HPF1, MRPS9, SMARCC2, WBP4, ZWILCH, SUB1, UFM1, AARS1, SMN2, SNRPA, RPP30, UBA3, GSTA3, TAF1L, AURKB, UQCR10, EIF1AY, PIGW, RTCB, GTF2H2, EPS15, ICE2, CCDC86, HMGB2, VPS54, ZCCHC10, PSMD4, UTP4, UBL4A, LARP4, ZCCHC3, TBL3, RPS6KA4, PHIP, SPTBN2, HNRNPA0, MYL6, GSTA2, MRPS7, COX14, DDX42, SYF2, FANCD2, UQCRFS1, GLO1, ATG5, TCEA2

Column: pone.0184129.s006.docx-0-RAC2
Genes (511): PNN, GADD45A, STAMBP, PMPCA, POGZ, DNAJC6, MCM5, MYEF2, TRAP1, SURF1, ECD, NDUFS8, SNAP29, USP1, GIGYF2, YWHAZ, KAT2B, RARS1, DNAJA3, CRNKL1, ARID1A, EIF2B5, MRPS27, SRP68, CDC37, SLC25A11, KNTC1, SPDL1, UBA2, PPP1R8, STX4, SUPT16H, RPF2, MIOS, HMGA1, FUS, SEC23A, TLN1, RPL9, AIFM1, IBTK, TIMM8A, SLBP, TADA2A, PRKDC, TAF6L, SMC5, ALG6, CTDP1, TOX4, UFSP2, ENOPH1, NOP14, ARF1, TIMM23, BTF3, BRCC3, TIMM17B, ERCC2, PIK3C3, CEBPZ, YKT6, LDHA, CETN3, DYNLL1, CKAP2, CTDSPL2, SDHA, SRRM2, PLEC, DENR, VPS4B, RBM3, RPL36A, COX17, AGPAT5, USP9X, PSMD14, PARP1, SUPT4H1, TTF1, DHDDS, RRP1, VTI1B, PYM1, ACTR1A, KPNA4, LARS2, SUV39H1, TRIM28, RABEP1, MTA2, EIF3L, EXOC3, SRSF9, MRPL55, RPL7L1, JTB, VPS36, RNF4, DGUOK, H3-3A, BOLA3, FBXO28, SMARCA4, DCTN1, MEA1, MRPL38, GOSR1, CDK11A, PPP2R5C, HINT2, HAUS1, GTF2H1, OXA1L, SHQ1, PFN1, ATP5MK, SEC31A, MYO1B, TAF5L, RFC4, UBE2K, SRP14, ARHGDIA, POP1, YARS2, ING3, BECN1, NPEPPS, METTL3, RRP15, PAIP1, HAUS3, TARS1, PCBP3, MYCBP2, CREBBP, MEPCE, CISD1, AP2A1, KNSTRN, MRPL42, USP24, PDS5A, UBE2E1, CAPZA2, MIS18BP1, RPL15, RAD51, ABCF2, MRPL21, MTHFD2, EIF3J, MRPL17, CDK16, POP5, GANAB, RHEB, EXOSC9, SMC1A, FKBP3, CFAP410, UPF2, NNT, METAP2, TFAM, NUDT5, SCO1, CDK3, DIS3, HNRNPDL, COXFA4, CUL2, SAAL1, HNRNPD, VAPA, BCS1L, INCENP, UCHL1, CSNK1A1, COX5B, GNB1, KPNA3, ACTN1, MSH2, SNRNP70, SNX5, CUEDC2, GTF3C5, SARNP, NDC80, HNRNPH2, CCAR2, AP1G1, FBXO25, GEMIN2, TGOLN2, HNRNPA1L2, SURF6, TMSB10, LRTOMT, MRPS16, CAPN7, ILF3, ATP5IF1, INTS3, ALDH18A1, PPP2CA, FNTA, FSCN1, TYMS, GTF2E1, CDC23, CHD8, RPL27A, RRAGB, PUF60, IWS1, TIMM21, SEC61A2, RPA3, CASC3, TGDS, PML, DNAJC9, DCTN2, POLR3D, RAB1A, RPS19BP1, SKP1, BRD8, UXT, PSMB4, DDX56, LIN7C, SNRPG, RB1CC1, DDX17, TSLIG3B, PCGF6, VPS28, EPB41L3, NXT1, RNASEH2B, GGA1, TXN2, ATF4, IPO5, POLR3G, DDX31, AMD1, AHNAK, TOP2A, TM9SF2, ANAPC11, MELK, PPP4R1, ILF2, CUL9, EIF2AK2, OLA1, UBE2G2, MARCHF7, AURKA, YWHAQ, TOMM22, TSG101, VPS25, WDR5, NAA11, VPS33A, UBE2N, NDUFV2, PYGB, STX12, AIMP2, HLTF, DOCK7, RPL22L1, YEATS4, UBE2M, BOP1, PRMT3, DAD1, MRPL2, MTDH, FBXW11, SRP9, TERT, WDR25, DDX3X, EIF5A2, CNOT9, GTF3C6, ZC3H14, DNAJC8, RRAS, RCC1, FTH1, PPIA, CTNNA1, LRRC47, KRI1, SLX9, KAT8, BAG2, PDIA3, REXO4, FASTKD2, POP7, RAB5A, TAF1A, TAF5, CDK19, TXNL4A, EEF1B2, PTCD2, CPSF3, WDR74, MCM4, RPL29, CSTF2T, RSRC2, H2AZ2, URB2, ATF1, NAA20, EXOC2, DHX38, MYH9, CPSF1, ACTL6B, RBM10, RAD52, ZWINT, CDC6, MRPL9, PRDX3, PAXIP1, VBP1, DST, SNX2, SACM1L, EXOSC4, UQCRB, CDC25C, SIRT7, EPRS1, HUWE1, BORA, RER1, EXOSC7, ACBD3, LRRC40, MFAP1, ACADM, RAB21, NDUFA12, NUDC, RRM2, CCNA2, IQCB1, SLK, NDUFS1, CCNE1, VAMP7, PDCD2L, LETM1, ITGB3BP, SEC23B, UBE4A, TOMM5, COQ5, UBE2L3, USP37, NAA38, SUCLG1, FBXW5, ATP5MG, URI1, TJP2, POLE, SEC24D, PRPF39, ATP5F1A, PDCD11, STX5, COX6A1, XRN2, SUMO3, MRPS2, SLC25A4, TRIP13, BABAM2, MTERF3, NR2C1, DDX19A, POLR1E, MRPL1, HDAC6, SKIL, UTP15, GNL3L, CARM1, ANKRD28, CTBP1, NDUFB4, GTF2A1, ANAPC1, MLST8, RAC1, CSTF2, ARL14EP, POLR2G, RPL26L1, GOLGB1, ZRANB2, STOML2, ATRAID, TNPO1, SYMPK, RNPS1, TUT1, BUB1B, SKI, MAGOHB, MAP1B, ADSL, POLR3F, PQBP1, ACTR2, USP11, RPS27, DNM1L, VPS35, RPS10, IARS2, SUGT1, EDF1, HIP1R, EXOC7, SERBP1, CALM2, SEC16A, NUP37, COIL, ACTA1, HSP90AA1, HSD17B10, HACL1, INTS6, DNAJA2, RRP9, THOC1, ERCC3, POLR2K, ZNF593, EEA1, NVL, CCZ1B, PGAM5, CUL7, PFDN4, NSRP1, PSME3, UQCC2, COA3, PPP6R3, CLTA, EXOSC3, PWP2, TBC1D15, UCHL3, CCNI, MRPS23, RABGGTB, KIF5B, TAF1B, PIGF, SRSF11, UTP14A, VAMP8, NDUFAF6, RRP1B, CPSF6, EIF4E2, EIF2S1, NPM1, ZCCHC8, MAD2L1, COX6C, WDR33, ELOB, WDR82, AP2M1, PDCD5, RFC1, PRKAA2, PRKRA, DKC1, RPL39L, GLS, GRPEL2, USP14, TSLIG3A, SMARCE1, ORMDL2, VEZT, CYC1, PABPC1

Column: pone.0184129.s006.docx-0-VAMP3
Genes (513): PSMA4, GPS1, TAF2, CLTB, MAP3K7, DNAJC5B, FIP1L1, ROMO1, POLR1A, BARD1, PRKCSH, NDUFS6, SRA1, UBE2D2, SPCS2, NDUFA2, TRMT13, TMED2, GFM2, STRAP, RPE, DHX36, EXOSC1, IARS1, RAB2A, DHX29, PSMD2, ABCD3, PFDN1, UTP6, MSH6, PPP2R2A, PDIA6, NCOR1, CMSS1, GLMN, TUBA3E, POLR2J, DHX33, G3BP1, RBBP4, DYNC1LI1, ANP32B, EXO1, XPNPEP3, SRRT, H2AX, GET3, PSMD10, CCAR1, TBCB, MPHOSPH6, MIS12, GADD45GIP1, LAMP1, MED16, SERP1, HMGCR, ACSS2, STX18, GDI2, PARK7, CALU, IMMT, ERCC5, TXNDC17, ANKHD1, YARS1, IMP3, NCAPG2, RAB40AL, SCAF11, TUBB4B, XRCC6, TIMM22, RRM2B, PBK, RPL36AL, FUBP1, DDX50, PRMT5, COX5A, ARF6, UBR5, DNAAF2, FARSB, TAF1C, CKAP5, SRSF5, E2F6, EIF4G1, RTCA, C19orf53, NFYB, RRN3, REV1, NAA35, POLE2, DNAJB1, RAP2B, EIF5, UPF3A, SARAF, DDX47, HNRNPH3, YTHDF2, RAD51C, SMC6, FKBP4, COX6B1, PMVK, WRN, COMMD8, GEMIN6, EIF3E, GCSH, BZW2, NEDD1, TPX2, HNRNPLL, ATG101, PIK3CD, MTR, POLDIP3, NCOA6, SPC25, DAZAP1, EBAG9, CAPRIN1, MED6, SREBF2, WDR83OS, RBMX, SIN3A, NOL10, IMP4, TXNDC9, HERC5, EIF6, SEC24C, MAP4, SPCS1, ETFA, RAD23A, NUP62, MRPS18C, POT1, GTPBP10, ZZZ3, DHX37, FRYL, SERINC1, WWOX, HDAC1, MATR3, RAD21, MDN1, PRP4K, GRPEL1, LRWD1, PCNT, ENY2, SLC25A32, GABARAPL2, KDM3A, CALR, CCDC14, EIF3H, TM9SF3, USP7, BRIP1, NGDN, DHX30, ASF1B, CFDP1, PRPS1, ATIC, PDCL3, RBM22, MRPL35, RBM12, ACSL3, HDDC2, MTF2, POLR3H, COPS5, PHF3, AP3D1, MITD1, NHP2, RBM42, RPL22, CDS1, CHMP2B, ZNHIT6, DDX1, ANAPC2, NELFB, HAX1, UBQLN1, SLC25A3, RWDD1, MRPL48, MED30, CSTF3, HUS1, ZC3H18, TPP2, PFKP, KIF4A, GTF2E2, SMNDC1, UGGT1, RRP7A, SEC22A, PRKACA, ANXA1, DDX6, COA4, TMEM147, FKBP1C, PTBP2, PSMG2, CDC25A, SYNCRIP, ZCCHC17, RRS1, ARF5, CCT5, COX4I1, SMG8, TOMM70, OAZ1, SIRT1, PYURF, NOL8, TRIM37, DNTTIP2, H4C16, SRSF2, SSR1, ZNF644, TMED5, MAP4K3, MTREX, UBAP2L, RPF1, NIT2, PTBP1, SHOC2, DPH5, TUT7, TOP2B, TOMM7, PBRM1, AHCTF1, RBM25, HDAC4, API5, PCID2, RPS29, C1QBP, TASOR2, THOC3, NXF3, HDAC2, RBM34, MALSU1, ATP5F1D, NTPCR, LYAR, GTF2B, MRM3, MAP2, LIPT1, TUBGCP3, PPM1D, NUS1, SFR1, TARBP1, MRPL44, MCM3AP, CHAMP1, DHX57, DDX39A, GTF2H3, DHX40, UBC, CSNK1D, RGPD1, CENPN, RSL1D1, MTOR, PAIP2, HNRNPAB, TUBA4A, PARN, NDUFS4, STX17, DNAJC7, RALY, DEPDC7, MAP1LC3B, NUDCD1, EEF1A1, VPS53, ASF1A, ATF7IP, KLC1, DCTN6, NOP16, SEC61B, PSMB5, MPHOSPH9, MED12, NSUN2, AKAP9, SLC30A9, MAP2K4, UTP23, PPP2CB, COA6, CKB, SNRNP40, HELZ, INTS2, DDX55, AP1S1, CAT, WDR18, EMC2, LTA4H, TMPO, CKS1B, CDC123, SAMM50, NUP50, MAPRE1, TMED9, EIF1, GEMIN4, GSPT1, MYO1D, MSN, FASTKD4, PTCD3, COX16, UBE2Q2, RDH14, GLOD4, SNUPN, ZMYM3, HTT, NOL9, TADA2B, GUF1, FASN, HSBP1, ZSWIM8, PPP3CB, SUZ12, PSMD8, SHC1, ACLY, RNGTT, FIS1, RANGAP1, NSA2, COQ3, ACIN1, ATOX1, DSCC1, DBF4, DDX41, POLR2C, TFB2M, NDUFS7, CDC16, TDG, ATXN10, PTRH2, BAG5, EIF2A, ASXL1, MRPL36, PRDX2, SND1, FASTKD3, NXF2B, DNPEP, CALM1, TNPO2, EXOC1, ELAC2, CDC14A, PSMB11, ATP5MJ, TTLL12, SEH1L, SSNA1, NCBP1, TFDP1, GSTO1, FARSA, MORF4L1, KPNA1, OCIAD1, CHCHD1, PEX14, CUL4A, HTATSF1, CDK4, MRPL15, FMR1, ICE1, USP10, CKS2, RBX1, PRELID1, DUS1L, FLNC, MYH14, RPL10L, TRMT11, PSMD12, TEFM, RBM28, SMURF2, SMARCC1, GNPAT, TBCE, ECHDC1, PAK1, SNRPF, TWF1, HSPA8, LRR1, C17orf75, LAS1L, ITCH, NDUFB7, TRAPPC4, ODC1, NXF2, E2F1, CCDC73, TAF12, SRSF7, GTPBP4, ELP3, NMNAT1, KHDRBS1, BACC1, SPTLC1, NUP88, SOS1, POLR2E, PUM1, DR1, ARMC1, SRSF4, DCAF13, DUT, LANCL1, PGAM1, TGS1, GPX4, HDAC9, PDHX, TSFM, GNG5, IK, MTERF1, ZNHIT1, THUMPD2, XPOT, FH, AP1G2, NDUFAF4, LARP4B, KLHDC2, EIF3M, RIOK1, MED10, ORC3, NUP42, EP300, MRPS5, THAP12, DDX5, LYPLA1, ARFGEF1, EIF4B, HSP90B1, CDC34, CMC2, ST13, RPAP3, MBD3, RCN2, NAT10, ZUP1, RPS6KB1, MRFAP1L1, NDUFA5, RPP40, TOMM20, TARDBP, RNASEH2A, CEP20, RRP12, RXYLT1, HSF2

Column: pone.0184129.s006.docx-0-SEPT2
Genes (511): DENND6A, KIF18B, RAB8A, MPND, NARS2, E2F4, CTNNAL1, NAA38, POLG, ZDHHC6, UBTF, SSRP1, MRPL50, DHX8, ZFAND1, SPTBN1, BET1, ARL8A, TMCO1, RO60, USE1, MRPL43, MRTO4, METAP1, SENP1, CDC26, KANSL2, RNH1, NMT1, SRPK2, CDKN3, SENP2, DLST, TRMU, PUM2, COX7A2L, HNRNPA2B1, STX7, MMADHC, LEMD3, DDX20, TOP1, TBPL1, CDC73, FANCI, BAZ1B, AP4B1, RINT1, EIF4H, RIF1, MRPL24, MLLT1, RAB7A, ERCC8, RFC2, ORC5, TRAM1, MRPS15, VAMP4, UBB, PNPT1, RAB5C, METTL13, NDUFB8, NDUFAB1, TAF13, RANBP3, SNX4, TMEM208, UBR7, CLUH, COPG2, DDX24, MRPS17, DHX9, TMED10, PTCD1, RBM6, EXOC5, MAP2K2, BUD31, SMG6, SIRT6, MTERF2, NXT2, CYCS, POLE3, H2AZ1, YJU2, PRCC, MICOS13, RPS17, WDR6, ORC4, GNAI3, TXN, KIF1A, SSR4, CWC27, HSDL2, UCHL5, LSG1, SSR2, MAK16, ZBTB11, ELOC, THUMPD1, DLD, NAXE, AKT1, FNBP4, UFC1, IPO11, CHORDC1, RPP38, PSME4, COPG1, CLP1, PCBP2, SIN3B, PPIG, BET1L, CIB1, TIMM50, GOLT1B, SDHB, POLR2J3, BTBD1, MRRF, MYO1C, DNAJC2, WDR77, BIRC2, TMEM126A, NRAS, PSMC3, GOLGA4, PCF11, ALG12, ALG8, RECQL, SMG1, DARS1, ETNK1, PRMT6, HDAC7, NDUFB9, RCC2, IMPA1, MED23, STAM, MRPL54, MCM6, CLPP, TUBA1C, SENP5, RAD51AP1, EIF4A1, SGF29, HSPA14, SENP3, CENPE, LAMTOR2, CCNT1, POLR2B, GMFB, LACTB2, AGO1, HARS2, RAD23B, SQSTM1, EIF3K, DARS2, DIMT1, AP3B1, BRF1, ATP6V1G1, MRPL46, ADH5, TBCA, BCAS2, TSR1, EIF5A, FYTTD1, PLK1, PRPF4, EIF2B2, HDAC5, CCDC43, METTL18, ARL6IP1, RPS16, SEPTIN7, COPS7A, EIF3CL, RPUSD4, RHOA, OGT, PDCD6IP, YWHAE, ARF4, BIRC5, SBDS, CANX, DCPS, NDUFA9, UQCRC1, LAMTOR5, CHCHD2, PSMD5, TFRC, MTERF4, TUFM, NDUFAF2, RNF2, SRSF6, UBXN4, SEPHS1, PFDN5, TRIT1, WDR31, NONO, SIRT3, PPA2, ARF3, EXOC4, SCYL2, SREK1, PSMA5, NOA1, UQCRC2, ATAD2, MRPL34, TMA7, STXBP3, METTL27, METTL5, DPH1, MFN2, PDE12, DYNC1I1, TUBA1A, ISY1, DRG2, FZR1, PDHB, LAMTOR3, BRCA1, PIAS4, UBR4, NDUFS3, GTF3C1, PCNP, TEX10, POLR2A, TPI1, NDUFA8, LSM7, TSEN15, LAPTM4A, RTRAF, SIVA1, NDUFS2, GON7, HMGCS2, PSMD13, RBM8A, ACTR6, CACYBP, LMNB2, FASTKD1, MRPS14, CNOT12, NBR1, ACBD6, GOLGA5, PAFAH1B1, LSM5, PPWD1, AP5M1, NOP2, SWT1, RSF1, PPP2R5E, CPSF2, LSM1, EIF4EBP1, KRAS, YTHDC1, NIPSNAP2, TPR, HDAC10, CMAS, YWHAB, SREBF1, CETN2, SMG7, DYNC2H1, CEP57, SLC25A5, KIF14, OPA1, TENT2, CPEB1, CHEK1, TAF7, DOHH, DTYMK, HNRNPH1, DDX25, NDUFS5, STX6, MED21, SNIP1, MRPS35, TERF1, SEC11A, NDUFAF3, CDT1, SYS1, G2E3, TIPRL, TIMM13, LMNA, MCM2, MLF2, GPBP1, PYGL, CLASP2, PHF20, TATDN1, UBE2T, BRF2, SMARCAD1, UTP20, HIP1, PPM1A, IMPDH2, NDUFA3, TIMM17A, GGCT, TAX1BP1, UBE2D3, INSR, CLNS1A, SART3, HNRNPL, WDHD1, TAF1D, UBE2H, EMC6, POLR2H, NSMCE2, ACTR8, ZMAT2, MTBP, GLRX2, RBBP6, DNAJB14, PAK2, RPS12, KAT2A, ARHGEF2, NDUFC2, PPP4R3B, DCUN1D5, MAP1S, DDX23, BMI1, BCAP31, RAP1A, NUF2, CCDC90B, PMPCB, PPP3CA, TMX2, GRSF1, EED, DLGAP5, MRPS12, CNOT6, NUP160, NAE1, CHUK, MRPL51, CCNT2, CHERP, MAPK1IP1L, ATP5PB, UBA6, GDAP2, LDHB, TUBB4A, DUSP12, GTPBP8, RPN1, PLS3, SPEN, CNOT1, POLR3B, NCAPD2, DERL1, EIF4E, WASHC4, UTP11, EPB41L2, MYG1, DDOST, CFAP20, MACF1, CYTH1, KHSRP, HARS1, SRPRA, EIF4G3, MTA1, USP34, CTCF, POLR3C, PLK2, ASH2L, CDCA8, PUS7, KIF2A, NDUFA11, DHX35, SRP72, PET100, SEC61G, HIKESHI, SCO2, LRPPRC, CSNK2A2, TAF1, SSB, RAB5IF, SLC25A13, MRPS11, SF3A3, MRPS28, CNOT3, CNIH1, MRE11, GNL2, ST14, PABPC4, SMC2, NCBP2, CENPK, MYDGF, STX1A, PAICS, COPS3, GTF2I, ELP1, WDR3, RBM15, IQGAP1, PALB2, INTS13, RNPEP, ATP6V1F, C2CD5, HDLBP, CBX3, NOP9, TRRAP, NDRG1, MYC, RACK1, DICER1, GTF2F1, COX15, UTP3, MTIF2, POLR3E, UAP1, RBM39, PRRC2C, MNAT1, CIAO2B, SEC61A1, LSM10, ACTN4, ATXN7L2, HDGF, FANCL, FIRRM, MTCL2, MOV10, TRMT10C, LONP1, AAAS, COMMD3, IPO9, SLC36A4, CHCHD3, DUS4L, PSMC6, FXR2, ATP5MF, ECPAS, IPO4, TMX1, ACTR10, MRPL13, PRPF38B, ASPM, PPAT, AP1M1, TP53
